Source: Rummagene, which extracts columns of genes from supplementary tables. Genes are given as human symbols even where the study used another organism, and not in the table's order.

Genes (12): CD14, FCGR2A, IL10, IL1A, IL1B, IL1RN, IL4, IL6, MMP1, TLR4, TNF, VDR
Column: ddt065.nxml--Unnamed_0
Caption: Examination of the prioritized SNPs in the subset of 10**2**  P-values for the association with severe and moderate CP in the Dental ARIC GWAS of polymorphisms that have been examined and reported as associated in at least one study among whites of European descent in the review of Laine et al. (13)GeneCD14FCGR2AIL10IL1AIL1BIL1RNIL4IL6MMP1TLR4TNFVDR

Paper: PMC3652417
